Source: Rummagene, which extracts columns of genes from supplementary tables. Genes are given as human symbols even where the study used another organism, and not in the table's order.

Genes (557): HSPB2 SMOC2 SEMA6D SYTL5 PBX1 PRSS23 ITGA2 B3GNT5 AFAP1L1 CTSC OGFRL1 IFI44L DTL CES1 EPHA3 HSPA2 SPON2 SCG2 TLE1 PKDCC CSPG4 PGF TSTD1 TBX18 GFRA1 ZBTB46 KCNE4 KRT18 HTR2B TIAM1 SFRP2 CHI3L2 UBE2C PTGFR SLPI ECM2 TTK NFASC MEOX2 PODXL PGM5 FUCA1 PRDM16 HMMR PTGIS AURKA CDO1 AKR1C3 SERPINI1 GAP43 DPT IFIT3 PPM1H ST6GALNAC5 SLC38A1 ARMC9 SFRP4 DCLK1 STAMBPL1 CCN6 KIAA1217 MFAP3L ENPP4 DIRAS3 SACK1D AGT SHOX2 DCHS1 DLGAP5 TSPAN18 ITIH5 NALF1 PSG6 PCDHB2 STEAP4 BUB1B EYA4 LAMA1 TSPAN2 DSG2 TRIM58 ACTG2 IGFBP2 NDNF ADGRG6 PSG7 SETBP1 ETS2 TNIK IL32 TRPC4 SNED1 ZFPM2 CASP1 CLIC3 LRCH2 PCDH7 DUSP4 DKK3 FAM162B SVIL CXCL8 EVI2A SNAP25 KCTD12 IL7 HAS2 FN1 ACKR3 DOCK11 RASD1 IQGAP2 GALNT1 RAMP1 NFE2L3 PCDHB10 NEFL ADCY4 BAALC PIEZO2 USP44 CPZ MYRF ERMP1 NEFM FOXC2 PLPP2 PLCE1 RASGRP2 TMEM51 SERPINB7 FMO2 STRA6 ANKRD44 FOXF2 NEK2 ELOVL2 TNFRSF21 EDIL3 MEGF6 THSD4 WNT2 IFI44 CLDN11 ALPL SERPINB2 LY75 STAT4 GPR37 CCNB2 APOE MGARP PENK CDH4 FMN2 PWWP3B GALNT5 PMEPA1 PPARGC1A CRISPLD1 MTARC2 RETREG1 GREM1 FNDC1 RRM2 MAOB GHR IFIT2 RBM24 AHR CRACD HTRA1 S1PR3 FANK1 OLR1 CD36 PSG2 GNG11 LCP1 LRMDA CSGALNACT1 ANKH NLGN4X CP ADGRL4 EFEMP1 IRX5 ALDH1A2 ITGA6 HMCN1 L1CAM PCLAF EGFL6 IRX3 KLHL13 SCRG1 RHPN2 GALNT6 GPR88 CLEC3B DLX5 MEDAG LYN SLIT3 RGCC TOR4A GPM6B PCDHB16 EPHX1 CARD16 NDP QPRT PEG3 RUNX2 ICAM1 PLAT NEIL3 MAB21L2 IL1B BEND5 SORBS2 PCSK5 TRHDE PCDHB14 MCTP1 IL26 MFAP5 FGFR2 AKR1C2 PDE1A FOXF1 PHLDA2 KIF20A EGR2 USP53 KLF5 BNC1 KIF14 AMIGO2 SPP1 KCNK15 ANO4 SORBS1 A2M BGN CLDN1 HAS1 DLX1 AK5 TBX3 CLCA2 IGF1 OMD CCNB1 GTSE1 SLC2A12 LRATD1 P4HA3 IGFBP4 NRN1 RDH10 IL33 RASGRP1 CCL28 CSTA PLAC9 LEPR KRT19 C8orf34 TMEM150C KRT34 FOXC1 TRIM14 KDR ITGA8 CDC20 OXTR PCOLCE2 SLC22A3 GNAL PRDM1 TENM2 IRX1 BCHE C1S CRYAB FZD1 CDCA7 KRT8 ZNF804A RORA IBSP SYNDIG1 HLA-DRA SPON1 SGCD TNFSF4 RGS17 HOXD11 SLC16A14 OLFML1 CYP4X1 COL14A1 S100A4 PLCB4 NES CEP126 SALL1 PSG5 ST8SIA1 TMEM108 ADAM19 CLEC2B PPL GULP1 SLC4A4 CAPS2 SHISAL1 PLPP3 EPDR1 SPC25 AKR1C1 EMCN PDGFD MPPED2 FOXL2 TOP2A GPC4 OLFML2B SULF1 MGP PMAIP1 UGGT2 KIF23 EBF3 SLITRK4 EBF1 ENTPD1 ALDH1A1 HLA-DPA1 HOXB7 PSG3 INPP4B PDE9A FMO3 MMP3 CFD ITGA11 EYA2 FAM124A FJX1 ANK3 MPPE1 SAMD5 CNTN3 OTULINL HSD17B2 FAM13C SERPING1 SIX2 CHRDL1 TCIM C1GALT1 COL21A1 ITGA7 ISM1 MAFB PRUNE2 PNMA2 PLA2G5 SSTR1 SYPL2 HOXD10 PKP2 NET1 VCAM1 SYBU PDE7B ELN LBP CRLF1 PAMR1 TNFRSF11B ADAM33 PCDHB7 TFAP2C C11orf87 RUNX3 GPRC5B PCDHB5 PLXNA4 MTUS1 STEAP1 MT1M HEPH UCP2 SHCBP1 FAM20A EMX2 TWIST2 SGIP1 CKS2 WT1 KCNMB1 SOBP CCNA2 FILIP1L ITGA10 ITGBL1 ATP8B4 CXCL16 PSG4 NUF2 FLT1 VCAN MND1 PRKCZ TGM2 SELENOP KCNJ15 TCEAL7 HSPB3 LGR4 F3 ADAMTS12 PTGER4 PTTG1 CYP1B1 ABI3BP DEPDC1 TFPI2 GNG4 RAB3B GATA2 NTRK2 CXCL12 BCL2L11 SCN9A ANO3 CHL1 TBX15 UNC5C COMP C1orf54 TSHZ2 MASP1 ELOVL3 GALNT15 CD274 LRRC4C COL11A1 CCN5 VAT1L TF OGN CD9 TRPA1 ADGRL2 SMOC1 ANKRD6 SLC2A5 MAMDC2 KALRN ARAP2 SLC6A6 IGF2BP3 HLA-DRB1 ABCA8 CEP55 ACP5 ENPP2 SIX1 MAB21L1 F2RL2 GMDS SMAD6 MAF PGR ANKRD29 SULF2 CMTM8 C3 CD55 NPR3 PBK FBN2 HOXC10 ASPM ICAM2 PSG9 HDAC9 CLCN4 REN KNL1 DKK1 ST6GALNAC3 SOX9 SCARA5 F2RL1 GK EVI2B RBP1 HSPB8 ST7L C7 MBP PITX2 PDE1C NCAPG DSC3 CAMK2N1 KCND3 NRXN2 BDKRB1 FABP4 VMO1 ZNF883 WNK4 SLC12A8 DLX6 AGTR1 SUSD3 DNAJC6 BIRC5 PRNP MAP3K5 STMN2 DAAM2 EYA1 ST6GAL2 TK1 CENPA SLC1A3 HSD17B1 TM4SF20 CH25H ITGA4 XYLT1 VIT NUSAP1 PRR5L COL13A1 AP1S2 GPRC5A MMP1 COL4A5 BUB1 ZNF423 LRRN3 ANXA3 ID4 ENPP5 PSG1 HLA-DMA F2R CDH6 TMEM52B
Column: 13287_2015_243_MOESM1_ESM.xlsx-Suppl-Supplementary_Table

Genes (5): ITGA2 ITGA6 ITGA7 ITGA4 ITGA11
Column: 13287_2015_Article_243.nxml--Transcript
Caption: these populations to explore differences in the expression of integrins by gene array (Table **4**)  Expression of integrins in human MSCs in vitroITGA2ITGA4ITGA6ITGA7ITGA11

Paper: PMC4751672
